Paper: PMC8291221
Source: Rummagene, which extracts columns of genes from supplementary tables. Genes are given as human symbols even where the study used another organism, and not in the table's order.

Column: v1.xml-Table_1-Gene
Genes (11): PRPH2, ABCA4, RP1L1, PITPNM3, GUCY2D, GUCA1A, ATF6, PDE6C, CNGA3, CNGB3, RAB28
